Gene lists read by software from the paper's tables and supplementary files (Rummagene). Names were converted to human gene symbols, whatever the organism studied; row order is not kept.

Genes (6): DRD5, DRD2, DRD3, ACTB, DRD4, DRD1
Column: JEV2-13-e70018-s001.docx-0-Gene; JEV2-13-e70018-s001.docx-0-DRD1

Paper: PMC11621972
